Paper: PMC12354888 (part 2 of 4)
Gene lists read by software from the paper's tables and supplementary files (Rummagene). Names were converted to human gene symbols, whatever the organism studied; row order is not kept.

Column: 41467_2025_62995_MOESM6_ESM.xlsx-Figure_2F-Only_in_Down_by_Aβ42_before_priming_1481_genes
Genes (1343): AAK1 AASDH ABAT ABCA13 ABCA5 ABCA6 ABCA7 ABCA8 ABCB6 ABCC3 ABCC4 ABCC5 ABCC6 ABCG1 ABHD14A ABHD15 ABHD3 ABLIM3 ABTB2 ABTB3 ACACB ACADSB ACBD4 ACCS ACE ACP2 ACSL1 ACSM5 ACSS3 ACVR1B ACYP2 ADAM15 ADAM28 ADAM8 ADAMTS9 ADAR ADD3 ADGRB3 ADGRE5 ADGRG1 ADGRL1 ADH1B ADHFE1 ADSS1 AFF1 AFG1L AGA AKR1C1 AKR1C3 ALDH1A1 ALDH1L1 ALDH3A2 ALOX15B ALPK1 ALX3 AMPD3 AMPH AMY2B ANGPT1 ANGPT2 ANGPTL1 ANK1 ANKAR ANKEF1 ANKMY2 ANKRD33B ANKRD34A ANKRD35 ANKRD42 ANKRD45 ANKRD53 ANO5 ANPEP AOX1 AP1S3 APCDD1 APOBEC3C APOBEC3D APOBEC3F APOBEC3G APOC1 APOD APOE APOL1 APOL2 APOL3 APOL6 AQP5 ARAP2 ARHGAP10 ARHGAP18 ARHGAP20 ARHGAP21 ARHGAP26 ARHGAP28 ARHGAP29 ARHGEF2 ARHGEF3 ARHGEF37 ARMC12 ARMH1 ARRB1 ARRDC2 ARRDC3 ARSD ARSL ARV1 ASF1A ASIC1 ATF3 ATF7IP ATOSA ATP1A2 ATP8A1 ATPAF1 ATRAID ATXN7L1 AUH AXIN2 AZGP1 B2M B3GALNT1 BATF2 BBS10 BBS2 BBS9 BBX BCAM BCKDHB BCL2L11 BCL2L13 BCO1 BDH2 BDKRB2 BEX2 BLTP3A BMPER BPI BRSK1 BST2 BTBD8 BTC BTG1 BTN3A1 BTN3A2 BTN3A3 C10orf143 C11orf65 C11orf87 C12orf76 C16orf86 C1GALT1C1 C1QTNF1 C1R C1RL C1S C1orf115 C1orf54 C2 C3 C3AR1 C3orf62 C4orf33 C5orf15 C6orf62 C7 CA11 CA12 CACNB2 CACNG8 CADM3 CADM4 CALCOCO1 CALCOCO2 CALCR CAPN3 CARD16 CARD6 CARF CASP1 CASP4 CASP7 CASP8 CASS4 CASTOR1 CBR4 CCDC122 CCDC136 CCDC146 CCDC25 CCDC57 CCDC69 CCDC7 CCDC90B CCDC91 CCL20 CCL5 CCN4 CCND3 CCT6B CD248 CD34 CD36 CD38 CD40 CD47 CD68 CD74 CD82 CD83 CDC14B CDC42EP4 CDH4 CDK18 CDKAL1 CDO1 CEACAM1 CEND1 CEP126 CEP20 CEP44 CEP70 CETN3 CFAP68 CFB CFH CFI CFLAR CH25H CHCHD10 CHCHD7 CHD6 CHGB CHI3L2 CHMP5 CHN1 CHRFAM7A CHRNA1 CHST15 CILP CIMAP1B CISD1 CLASP1 CLDN11 CLDN2 CLDN23 CLEC2B CLK1 CLMN CLU CMBL CMPK2 CMTR1 CMYA5 CNOT6L CNTN3 CNTNAP1 CNTNAP3 COA5 COLEC12 COLQ COPS5 COQ2 COQ8A CORO6 COX5B COXFA4L3 CP CPD CPEB3 CPED1 CPM CPNE4 CPT1A CPT1C CPVL CRBN CREBRF CREG1 CRLF1 CRYAB CSF1 CSGALNACT1 CST3 CTC1 CTF1 CTSD CTSK CTSL CTSO CTSS CWC27 CX3CL1 CXCL10 CXCL13 CXCL16 CXCL5 CXorf38 CYGB CYP11A1 CYP1B1 CYP2J2 CYP2R1 CYP39A1 CYP4V2 CYP4X1 CYP7B1 CYRIA CYTIP DAPK2 DCAF10 DCAF16 DCN DCTN6 DDIT4 DDX60 DDX60L DECR1 DEMA1 DENND2A DENND2D DGAT2 DGKE DGLUCY DHRS11 DHRS3 DHRS9 DHTKD1 DHX58 DISP1 DISP2 DLD DNAH1 DNAI3 DNAI4 DNAJA4 DNAJC19 DNAJC28 DNER DNMBP DOCK10 DPH6 DPP4 DPY19L2 DPYD DSEL DTNA DTX3L DYNLL2 DZIP3 EBAG9 EBF1 EBI3 ECH1 EFCAB7 EGF EGFL7 EHHADH EIF2AK2 EIF4A2 ELMO1 ELP3 ELP4 EMC3 EMC7 EML2 ENDOD1 ENHO ENPEP ENPP2 EPB41L4B EPCAM EPHA4 EPHX2 EPSTI1 ERAP1 ERAP2 EREG ERMARD ERMP1 ERP44 ESR2 ETFBKMT ETNK2 ETNPPL ETV1 ETV7 EVA1C F2RL2 F3 F8 FABP4 FAIM2 FAM107A FAM111A FAM13A FAM241A FAM43A FARS2 FAS FAXDC2 FBLN2 FBXL4 FBXO32 FBXO41 FBXO8 FDX1 FECH FGD4 FGF11 FGF12 FGF2 FIGNL1 FKBP5 FLI1 FLT3LG FMNL1 FMO3 FMO4 FNDC3A FOXG1 FOXO1 FPGT FRAT1 FRMD4B FSBP FSIP2 FTH1 FUCA1 FUCA2 FYN FZD7 G0S2 GABPB2 GABRE GADD45A GAL GAL3ST4 GALNT12 GAREM1 GAS7 GATA3 GBP2 GCC2 GCH1 GCHFR GCLM GCNT2 GDAP1 GDF5 GGACT GGT1 GGT5 GGT7 GHDC GIN1 GINM1 GJD3 GKAP1 GLCCI1 GLRX GMPR GMPR2 GNAI1 GNPTG GNRH1 GOLGA8A GOLGA8B GOLM1 GPAT3 GPD2 GPR108 GPR173 GPR37 GRAMD1B GREB1L GRIA2 GRIK5 GRK5 GRN GRTP1 GSAP GSDMD GSR GSTM4 H1-2 H2AC11 H2AC25 H2AC6 H2AC8 H2AJ H2BC12 H2BC18 H2BC21 H2BC5 H3C10 H3C4 H4C8 HAAO HACD4 HECA HELZ2 HERC5 HERC6 HFE HIF3A HIPK2 HLA-A HLA-B HLA-C HLA-DOB HLA-DPA1 HLA-DRA HLA-E HLA-F HLA-G HMGCS2 HNMT HNRNPDL HNRNPU HPD HPS3 HPSE HSD17B11 HSP90B1 HSPA4L HSPA5 HSPH1 HTATIP2 HTR7 ICAM1 ICE2 IDNK IDO1 IFI16 IFI27 IFI27L1 IFI30 IFI35 IFI44 IFI44L IFI6 IFIH1 IFIT1 IFIT2 IFIT3 IFIT5 IFITM1 IFITM2 IFITM3 IFNGR1 IFT25 IFT56 IFT88 IGF2BP3 IGFBP1 IGFBP6 IGFBPL1 IGSF1 IKBKE IL15 IL15RA IL18R1 IL1R1 IL32 IL34 IL4I1 IL6 IL6R IMPA2 INPP5D INSYN2B INTS7 IP6K3 IQGAP2 IQSEC2 IRAK2 IRAK3 IRF1 IRF2 IRF7 IRF9 IRX3 ISCU ISG15 ISG20 ITFG1 ITGA10 ITGA2 ITM2B ITPR2 ITPRID2 JADE1 JADE2 JAK2 JMY KAT2A KAT2B KATNAL2 KCNAB2 KCNC3 KCND1 KCNE3 KCNG2 KCNMA1 KCNT2 KCTD1 KDM4D KDM6A KDR KIAA0040 KIAA0319L KITLG KLF8 KLF9 KLHDC9 KLRC2 KLRC3 KLRC4 KLRK1 KNDC1 KRIT1 KYNU LACC1 LAG3 LAMP3 LAP3 LAPTM5 LARP7 LGALS3BP LGALS9 LGALSL LGI3 LGMN LHFPL6 LIFR LIPA LIPH LMBRD1 LMO2 LNPEP LNX1 LOXL4 LPAR1 LPIN3 LRIG1 LRP5 LRRC34 LRRC8D LUC7L3 LY6E LY75 LYN LYPD6B LYPLAL1 LYRM9 MAMDC2 MAML3 MAN1C1 MAN2A1 MANSC1 MAOA MAP10 MAP3K5 MAP7D2 MAPK10 MAPK13 MAST4 MATN2 MBIP MCAM MCF2 MCFD2 MCTS1 MDK MDM2 ME1 MELTF MERTK METAP1D METTL14 METTL15 METTL6 MFAP4 MFSD8 MGARP MGST1 MGST2 MIA2 MIA3 MILR1 MINDY1 MKLN1 MME MMP1 MMP13 MMP28 MMP7 MOSMO MOV10 MPP2 MPV17L MPZ MRO MRPL39 MRPS14 MRPS28 MTARC1 MTARC2 MTERF2 MTFMT MTUS1 MVB12A MX1 MX2 MYD88 MYLIP NAALAD2 NAMPT NAP1L2 NAPB NBPF14 NCOA2 NCOA7 NCSTN NDRG1 NDUFB5 NDUFV2 NEBL NEFH NEK3 NEK8 NEXN NFE2L3 NFIB NFKBIA NIBAN1 NID2 NINJ1 NIPAL2 NIPAL3 NKX3-1 NLRC5 NLRP1 NME5 NMI NMRK1 NOMO1 NOMO2 NOMO3 NOTCH2 NOVA1 NPHP1 NPIPA5 NPR2 NPTX2 NQO1 NR1D2 NR2F1 NR4A2 NRCAM NRDE2 NRN1 NRP1 NSMCE4A NSUN6 NT5C3A NT5E NTNG2 NUB1 NUDT7 NXPE3 NYAP1 OAF OARD1 OAS1 OAS2 OAS3 OASL OCIAD1 ODR4 OGDHL OGFR OGFRL1 OGT OLFML3 OMA1 ORC3 P2RX4 P2RX6 P2RY1 P4HTM PAN3 PAPLN PAQR8 PARD3 PARP10 PARP12 PARP14 PARP3 PARP6 PARP9 PCBP3 PCDH17 PCDH18 PCDH7 PCDH9 PCLO PDE10A PDE4B PDE6B PDE7B PDE8A PDE8B PDE9A PDGFRA PDGFRL PDIA3 PDIA6 PDZD2 PECAM1 PEX1 PEX11B PEX19 PEX39 PHEX PHF11 PHF21A PI4K2B PIAS1 PIGC PIGP PIK3AP1 PIK3R1 PIK3R3 PINLYP PIR PJVK PKDCC PLA1A PLA2G4A PLA2G4C PLAAT4 PLAAT5 PLBD1 PLCD4 PLD1 PLEKHA2 PLEKHA4 PLEKHG4 PLEKHH1 PLEKHH2 PLPP3 PLSCR1 PLXNA2 PMAIP1 PNISR PNMT PNPLA4 PNPLA7 PNPO PNPT1 PNRC1 PODN POLK POLR2K POLR3GL POT1 POU2F1 POU3F3 PPA2 PPARG PPCS PPFIA2 PPIL3 PPL PPM1K PPM1L PPP2R2B PPP2R5A PPWD1 PRDM8 PRKAA1 PRKAR2B PRKCQ PRKD1 PRKD2 PRKN PROCR PRRG1 PRRT3 PRTFDC1 PRUNE2 PSAP PSD4 PSMA6 PSMB10 PSMB8 PSMB9 PSME1 PSME2 PTCD2 PTCH1 PTCHD4 PTGDS PTGER2 PTGES PTGFR PTGR3 PTGS2 PTK2B PTN PTPN12 PTPN18 PTPRJ PTPRN PTX3 PXK PXYLP1 PYURF QPCT QRSL1 RAB20 RAB27B RAB39B RAB3D RAB8A RADX RALGAPA1 RANBP3L RARRES1 RASSF4 RASSF5 RASSF8 RBBP7 RBCK1 RBM43 RBM47 RBMS3 RCSD1 RDH10 RENBP REPS2 REV3L RFFL RFX5 RGL1 RHOU RIDA RILPL2 RIMS2 RIN1 RIPOR2 RMDN1 RMDN2 RMI2 RNASET2 RNF130 RNF138 RNF170 RNF175 RNF213 RNPC3 RORB RPGR RPP25L RPS6KC1 RRM2B RSAD2 RSPO3 RSRC1 RSRP1 RTN1 RTN4RL1 RTP4 RUNX3 RXRA SAA2 SAMD13 SAMD9 SAMD9L SAMHD1 SASH1 SAT1 SAV1 SCAMP5 SCARB2 SCG2 SCG5 SCHIP1 SCIN SCML2 SCN2A SCN5A SCNN1A SCPEP1 SDC4 SDHAF3 SDHD SEC11C SECTM1 SELENBP1 SELENOP SEMA4D SEPSECS SERPINA1 SERPINA3 SERPINA5 SERPINB1 SERPING1 SERPINI1 SESN2 SFMBT1 SFT2D2 SH3RF2 SH3TC1 SHFL SHISA5 SHROOM2 SHTN1 SIK3 SIL1 SIRT5 SIX1 SKA2 SLAMF8 SLC15A3 SLC16A4 SLC18B1 SLC22A23 SLC25A27 SLC25A37 SLC2A12 SLC30A1 SLC30A8 SLC35A5 SLC35D2 SLC35G2 SLC37A1 SLC38A2 SLC38A4 SLC38A9 SLC39A11 SLC40A1 SLC43A2 SLC44A1 SLC46A3 SLC48A1 SLC4A10 SLC4A4 SLC67A1 SLC7A11 SLC7A2 SLC7A8 SLC8A1 SLC9A9 SLCO2A1 SLITRK3 SMAD3 SMAP2 SMARCA2 SMCO3 SMIM10 SMIM10L2A SMIM26 SMIM3 SMIM8 SMPDL3A SMPX SNAP25 SNCG SNED1 SNX10 SNX14 SOBP SOCS2 SOD2 SORL1 SOX6 SP100 SP110 SP140L SPAG1 SPAG16 SPATA17 SPATA18 SPATA6 SPINK5 SPINT1 SPIRE2 SPRY1 SPRYD4 SQOR SRGAP2C SRGAP3 SRGN SRPX SRSF5 SSBP2 SSTR2 ST3GAL5 ST7L ST8SIA2 STAMBPL1 STAP2 STAT1 STAT2 STAT5A STAT5B STC1 STEAP2 STIM1 STK36 STOX1 STX16 STX17 STXBP3 SULT1A1 SULT1B1 SULT1E1 SUSD2 SVEP1 SYTL1 SYTL3 SYTL4 TAC3 TACR1 TANC2 TAP1 TAP2 TAPBP TAPBPL TATDN3 TBC1D32 TBX18 TBX19 TBX2 TBXAS1 TCEA3 TCIM TCN2 TDO2 TDRD7 TEC TEF TEFM TENM4 TENT5A TEX9 TFPI TFPI2 TGFBR2 TGFBR3 TGM2 THNSL2 THRA THYN1 TIGD7 TIMP1 TIMP4 TLR2 TLR3 TLR6 TM4SF18 TM6SF1 TMBIM4 TMCO4 TMEM100 TMEM123 TMEM131 TMEM140 TMEM143 TMEM156 TMEM164 TMEM171 TMEM200B TMEM205 TMEM220 TMEM229B TMEM245 TMEM35B TMEM37 TMEM42 TMEM62 TMT1A TMTC1 TNFAIP2 TNFAIP3 TNFRSF10C TNFRSF11B TNFRSF14 TNFRSF18 TNFRSF1B TNFRSF21 TNFSF13B TNFSF18 TOB1 TPCN2 TPK1 TRABD2A TRAF1 TRANK1 TREX1 TRIL TRIM14 TRIM21 TRIM22 TRIM25 TRIM26 TRIM34 TRIM38 TRIM5 TRIM52 TRIM56 TRIM6 TRIM66 TRIM68 TRIM69 TRIM9 TRMT1L TRMT9B TRPS1 TSC22D1 TSHZ2 TSLP TSPAN32 TSPAN4 TSPYL2 TTC12 TTC14 TTC28 TTC32 TTC39A TTC39B TTF1 TTYH2 TWIST2 TXLNB TYMP UBA7 UBD UBE2H UBE2L6 UBL3 UBR2 UNC80 UNC93B1 USP16 USP18 USP2 USP33 USP40 USP53 VAMP2 VPS13A VPS13D VSIG10L VSTM2L VWA5A VWA8 VWCE VWDE WARS1 WASHC3 WDR48 WT1 XAF1 XPC XRN1 YBEY YJU2 ZBTB16 ZBTB20 ZBTB42 ZBTB44 ZC3H12C ZC3H6 ZC3H8 ZDHHC23 ZEB1 ZFP3 ZFP36L1 ZFP36L2 ZFPM2 ZFYVE28 ZHX3 ZMAT1 ZMYND12 ZMYND8 ZNF107 ZNF138 ZNF189 ZNF233 ZNF253 ZNF267 ZNF274 ZNF326 ZNF334 ZNF33A ZNF33B ZNF350 ZNF37A ZNF385B ZNF394 ZNF395 ZNF404 ZNF415 ZNF418 ZNF429 ZNF436 ZNF438 ZNF442 ZNF467 ZNF471 ZNF493 ZNF501 ZNF514 ZNF518A ZNF546 ZNF577 ZNF608 ZNF610 ZNF626 ZNF680 ZNF682 ZNF721 ZNF737 ZNF738 ZNF75D ZNF763 ZNF766 ZNF782 ZNF789 ZNF799 ZNF83 ZNF880 ZNF883 ZNFX1 ZNRF2 ZRANB2 ZRSR2 ZSCAN23 ZSCAN26

Column: 41467_2025_62995_MOESM6_ESM.xlsx-Figure_2F-Overlapped_genes_131_genes
Genes (120): ACTC1 AFAP1L2 ANGPTL4 ANXA3 AREG ARRDC4 ARSJ ATOH8 ATP8B1 AXL BAG2 BIRC3 BRIP1 CALHM5 CAV1 CAV2 CCDC50 CCDC81 CCDC88A CD200 CDC42EP3 CDH10 CLDN1 CREB5 CRPPA CXCL1 CXCL8 DENND3 DENND4A DIXDC1 DNAJA1 DNAJB4 DNAJC22 DUSP1 EDNRA ELL2 ENOX1 ERRFI1 EXOC6 FAIM FERMT1 FGF1 FOSB FOXL1 GBP1 GBP3 HSPA1A HSPA1B HSPA2 HSPA8 IFT81 IKZF2 IRAG1 JCAD JPH2 KIAA1755 L3HYPDH LMOD1 LYPD6 MCTP2 MMD MT1E MYCBP NEK7 NFATC2 NFYB NHS NRK PARP8 PCBD2 PDCD1LG2 PDK4 PDLIM1 PDLIM5 PLEKHG4B PPP1R21 PRELID2 PRKAG2 RAB3IP RGMB RIBC1 RIGI RRAD SCN8A SH3D19 SLC16A14 SLC16A9 SLC25A21 SLC25A28 SLC35A3 SLFN12 SLFN13 SLIT2 SLMAP SORBS1 SPACA9 SPEF2 STK33 STX12 STX1B SYNPO2 SYT1 TBC1D19 TGFA TGFB3 THBS1 TM4SF1 TNFAIP6 TNFSF10 TNS1 TRA2A TRIM16 TTLL7 TXNIP VCAM1 WNT5A ZC3HAV1 ZCCHC2 ZFC3H1 ZRANB3

Column: 41467_2025_62995_MOESM6_ESM.xlsx-Figure_2F-Only_in_Down_by_Aβ42_after_priming_1809_genes
Genes (1729): A2M AADAT ABCB1 ABHD16B ABLIM1 ACAA2 ACBD7 ACER3 ACKR3 ACOT7 ACOT9 ACOX3 ACTA1 ACTA2 ACTB ACTBL2 ACTG1 ACTG2 ACTL6A ACTN1 ACTN4 ACTR2 ACTR3 ACTR3B ADAM12 ADAM19 ADAM23 ADAM9 ADAMTS1 ADAMTS10 ADAMTS12 ADAMTS14 ADAMTS15 ADAMTS16 ADAMTS18 ADAMTS4 ADAMTS5 ADAMTS6 ADAMTSL1 ADAMTSL5 ADGRA2 ADGRG6 ADM2 ADPRHL1 AFAP1 AFF3 AGER AGO2 AGTPBP1 AHNAK AHR AIDA AIF1L AJUBA AKAP19 AKAP5 AKAP9 AKIP1 AKIRIN1 ALDH18A1 ALDH1A3 ALDH1L2 ALDH4A1 ALG14 ALKBH6 ALPK2 AMIGO2 AMMECR1 AMOT AMOTL2 ANK3 ANKH ANKLE2 ANKRD1 ANKRD13A ANKRD36 ANKRD36B ANKRD39 ANKRD44 ANKRD50 ANKRD52 ANLN ANO1 ANO10 ANO4 ANOS1 ANXA2 ANXA5 AOPEP APAF1 APBB2 APMAP APOL4 APOLD1 AQP1 ARB2A ARF4 ARFGEF3 ARHGAP1 ARHGAP11A ARHGAP19 ARHGDIB ARHGEF10 ARHGEF19 ARHGEF25 ARHGEF26 ARL10 ARL15 ARL17A ARL3 ARL9 ARMCX2 ARMH4 ARPC2 ARPC4 ARPC5 ARSB ASB1 ASL ASNS ASPM ATAD2 ATAD5 ATF4 ATL1 ATL3 ATOSB ATP10A ATP10D ATP11B ATP13A2 ATP2A3 ATP2B4 ATP8A2 ATPSCKMT AURKB AVEN AZIN1 B3GNT8 B4GALNT3 B4GALT1 B4GALT2 BACH1 BACH2 BARD1 BBOX1 BCAP29 BCAR3 BCHE BCL10 BCL7C BCLAF1 BDNF BGN BICC1 BICD1 BICD2 BIRC5 BLACAT1 BMAL1 BMAL2 BMERB1 BMP4 BNIP1 BOK BPGM BRWD3 BTBD3 BTN2A1 BUB1 BUB1B BZW1 C10orf88 C11orf24 C12orf75 C18orf54 C1GALT1 C1QTNF3 C1QTNF6 C1orf198 C2orf81 C3orf70 C5orf24 C5orf46 C6orf132 C8orf34 C8orf48 CA5B CABYR CACHD1 CACNA1H CACNA2D1 CACNB3 CACNG4 CADPS2 CALB1 CALB2 CALCRL CALD1 CALM1 CALM2 CALU CAMK1D CAMK4 CAMKK2 CAP1 CAPN2 CARD10 CARMIL1 CAST CAVIN1 CAVIN2 CAVIN3 CBFB CBL CBX1 CBX5 CCBE1 CCDC107 CCDC112 CCDC117 CCDC3 CCDC68 CCDC80 CCDC85A CCDC9 CCDC92 CCDC9B CCHCR1 CCIN CCL2 CCL26 CCN1 CCN2 CCNB1 CCNB2 CCND1 CCNF CCNI CCSAP CCT5 CCZ1 CCZ1B CD151 CD24 CD2AP CD302 CD44 CD9 CDC20 CDC42 CDC42EP1 CDC6 CDCA2 CDH2 CDH6 CDK1 CDK14 CDK15 CDK2 CDK6 CDKL5 CDKN2B CDKN2D CDKN3 CDR2 CDR2L CELSR1 CEMIP CEMIP2 CENPA CENPE CENPF CENPH CENPI CENPK CENPV CENPW CEP112 CEP128 CEP135 CEP164 CEP55 CEP85L CERK CERS5 CETN2 CFL1 CHAC1 CHAF1B CHD3 CHEK1 CHML CHRNA5 CHST7 CHSY1 CHSY3 CHTF18 CILK1 CILP2 CIRBP CKAP2 CKAP2L CKAP4 CKB CLASRP CLCF1 CLDND1 CLEC18B CLIC3 CLIC4 CLIC6 CLN8 CLSPN CLSTN2 CMIP CMKLR1 CMKLR2 CMTM4 CNIH2 CNKSR2 CNN1 CNN2 CNN3 CNTN1 CNTN5 CNTNAP2 CNTRL COBLL1 COG6 COL10A1 COL11A1 COL12A1 COL15A1 COL16A1 COL1A1 COL1A2 COL24A1 COL25A1 COL26A1 COL2A1 COL3A1 COL4A1 COL4A2 COL5A1 COL5A2 COL6A3 COL8A1 COL8A2 COL9A2 COLGALT1 COP1 COPZ2 CORO1A CORO2A CORO2B COTL1 CPA4 CPAP CPNE2 CPXM1 CPZ CRABP2 CREB1 CREB3L1 CREB3L2 CRIP1 CRIP2 CRISPLD2 CRLF3 CRYBB1 CRYZL1 CSNK1E CSPG4 CSPG5 CSRNP1 CSRNP2 CSRP1 CSRP2 CTHRC1 CTNNA1 CTNNA2 CTNNAL1 CTNNBIP1 CTNND1 CTNND2 CTSZ CTTNBP2NL CTXN1 CUBN CXADR CXCL14 CXCL2 CXCL6 CXCR4 CYB561 CYB5R2 CYB5R3 CYFIP1 CYP27C1 CYS1 CYTL1 CYYR1 DAAM1 DACT1 DAP DAPK3 DBN1 DBNDD1 DBNL DCBLD2 DCHS1 DCLK2 DCLRE1B DCP2 DDAH1 DDAH2 DDHD2 DDIAS DENND1B DENND6B DEPDC1 DEPDC1B DES DESI2 DGKA DGKH DGKI DHFR DHX40 DIAPH3 DIO2 DIRAS2 DKK2 DLC1 DLGAP5 DLK1 DMD DMTF1 DNAAF9 DNAJB5 DNAL1 DOCK5 DOK6 DOP1B DPCD DPPA4 DPY19L1 DPY19L4 DPYSL3 DPYSL4 DRC3 DSC2 DSC3 DSE DSG2 DSP DSTN DTD2 DTWD1 DTX4 DUSP16 DUSP18 DUSP8 DYNC1I1 DYNC1LI2 DYNLL1 DYNLT3 DYSF DZIP1L E2F1 E2F7 EARS2 EBPL ECT2 EDIL3 EDN1 EEF1A1 EEF1B2 EEF1G EEF2 EFEMP1 EFEMP2 EFHD1 EFNB2 EGFLAM EGLN3 EGR1 EGR3 EHBP1 EHD1 EHD2 EHD4 EIF2B3 EIF3F EIF4E3 EIF4G2 ELFN1 ELFN2 ELMOD1 ELMOD2 ELN ELOVL2 EMB EMD EMILIN1 EML1 EMP2 EMSY ENAH ENPP1 ENTPD3 ENTPD4 ENTPD5 ENTPD7 EOGT EPB41L2 EPB41L3 EPHA3 ERBB2 ERCC2 ERCC8 ERFE ERG ETS1 EVI5 EVL EXO1 EXTL1 EXTL2 EZH2 F13A1 FABP7 FAM107B FAM114A1 FAM131B FAM168B FAM171A1 FAM199X FAM76B FAM89B FANCG FAP FAR1 FARP1 FAT1 FBLIM1 FBLL1 FBLN5 FBN1 FBN2 FBXL3 FBXL6 FBXL7 FBXO5 FER FERMT2 FEZ2 FGF5 FGF7 FGFR2 FGFR3 FHDC1 FHIP2A FHIP2B FHL1 FHL2 FHL3 FIBIN FIGNL2 FILIP1L FKBP14 FKBP1B FLNA FLNB FLNC FLT1 FNBP1 FNDC1 FNDC4 FOCAD FOS FOSL2 FOXC2 FOXS1 FRAS1 FRMD6 FRMPD4 FSCN1 FSCN2 FSTL1 FSTL3 FSTL5 FTSJ1 FUBP1 FYTTD1 FZD5 G2E3 GABBR1 GABPB1 GABRB3 GADD45B GALNT1 GALNT13 GALNT16 GALNT17 GALNT5 GAN GAP43 GARIN1A GASK1B GATA6 GCNT1 GDF10 GDI1 GET1 GFAP GFPT1 GFPT2 GFRA1 GGN GHR GINS1 GJA1 GJB2 GJC1 GLIPR1 GLIPR2 GLIS1 GLIS2 GLIS3 GLO1 GLS GLT8D2 GLTP GMIP GNAI2 GNAS GNAZ GNB4 GNE GNG2 GNL3L GNPNAT1 GOLGA6L9 GOLT1B GOPC GPC1 GPC2 GPC3 GPC4 GPC6 GPN2 GPR156 GPR161 GPR176 GPR63 GPR68 GPX7 GRB14 GRB7 GREM1 GRIA3 GSTP1 GTF2H2C_2 GTSE1 GULP1 GXYLT2 GYG2 H2AZ2 HACD2 HACE1 HAPLN1 HAS2 HBEGF HDAC9 HDIP1 HDLBP HDX HEATR5A HECTD2 HELLS HERC3 HEY2 HHEX HHIP HIPK3 HIVEP1 HJURP HMCN1 HNRNPA1 HOMER1 HOOK3 HOPX HOXB2 HOXB3 HRCT1 HSF2BP HSPB1 HSPG2 HTR1B HTR1D HYCC1 HYOU1 IAH1 IBSP ID1 ID2 ID3 ID4 IDH2 IER3 IFFO2 IFNAR2 IFNGR2 IFT22 IGF1R IGF2 IGF2BP1 IGFBP5 IGFBP7 IGFL2 IGFL3 IGSF3 IKBIP IL11 IL12A IL17D IL1RAP IL27RA IL33 ILDR2 ILK IMPDH1 IMPDH2 INA ING3 INHBA INPP5F INTU IPO5 IQCJ-SCHIP1 IQGAP3 IRS4 ISLR ISLR2 ITFG2 ITGA1 ITGA11 ITGA4 ITGA6 ITGAE ITGAV ITGB1 ITGB1BP1 ITGB3 ITGB4 ITGB6 ITGBL1 ITSN1 JAG1 JAK3 JAM3 JAZF1 JPT1 JUN KANK4 KATNAL1 KATNBL1 KCNAB1 KCNF1 KCNG1 KCNH1 KCNJ6 KCNK2 KCNK6 KCNMB4 KCNN4 KCNS1 KCTD10 KCTD15 KCTD9 KDELR2 KDELR3 KIAA1217 KIAA1549L KIAA1958 KIF11 KIF14 KIF15 KIF18B KIF1C KIF20A KIF20B KIF23 KIF2C KIF4A KIF5A KIF5B KIFAP3 KIFC1 KIT KLF10 KLF2 KLF5 KLF7 KLHDC4 KLHL13 KLHL28 KLHL42 KLHL5 KLHL8 KMT5A KMT5B KNL1 KPTN KREMEN1 KRT16 KRT17 KRT18 KRT19 KRT7 KRT8 KRT80 KRTAP2-3 LAMA4 LAMB1 LAMC1 LAMC2 LARP1B LASP1 LATS2 LBH LCA5 LDHA LDLRAD4 LDOC1 LFNG LGALS1 LGI1 LGR5 LGR6 LHCGR LIF LIMA1 LIMCH1 LIMS1 LIMS2 LMAN1 LMCD1 LMNA LMNB1 LMO4 LMO7 LOX LOXL1 LOXL2 LPAR4 LPCAT2 LPGAT1 LPL LPP LRCH2 LRP1 LRP12 LRP4 LRRC15 LRRC17 LRRC37A2 LRRC59 LRRC8B LRRC8C LRRN1 LSM7 LSP1 LTBP1 LTBP2 LTBP4 LUM LUZP2 LYSMD3 LZTS3 MACF1 MACIR MAD2L1 MAFF MAGI3 MAGOHB MALL MALT1 MAN1A1 MAOB MAP1B MAP1LC3A MAP3K20 MAP3K7CL MAP4 MAP4K5 MAP6D1 MAPK11 MAPK8 MAPKAP1 MAPRE1 MARCHF1 MARCHF4 MARCKS MARVELD2 MATN3 MB21D2 MBNL1 MCM10 MCM5 MCM6 MCU MDC1 MDFIC MEAK7 MED14 MEDAG MEGF10 MEIS3 MEST MEX3A MEX3C MEX3D MFAP2 MFAP5 MFSD6 MICAL2 MICU3 MIDN MINAR1 MINDY2 MKI67 MLEC MLF1 MLLT11 MMGT1 MMP10 MMP11 MMP16 MMP24 MMP24OS MMP8 MOB3C MORC4 MPND MPP3 MPRIP MPZL3 MRAS MRC2 MSN MSRB3 MSTO1 MT2A MTA3 MTCL1 MTCL2 MTHFD1L MTHFD2 MTMR11 MTMR2 MTMR9 MTURN MUC1 MXRA5 MXRA7 MYADM MYB MYBL1 MYBL2 MYEF2 MYH10 MYH9 MYL12A MYL6 MYL9 MYLK MYO1B MYO1C MYO1D MYO5A MYO5C MYO6 MYOF MYRF N4BP2 NAALADL2 NAB1 NACAD NALCN NANOS1 NAT9 NAV3 NBPF1 NCAPH NCEH1 NCF2 NDE1 NDEL1 NDNF NDST3 NDUFAF8 NECTIN1 NEDD1 NEDD4 NEDD9 NEFL NEGR1 NEIL2 NEIL3 NEK2 NELL2 NES NEU3 NIN NIPAL1 NIPAL4 NIPSNAP3A NKAIN3 NKX6-2 NLE1 NME2 NME4 NMNAT2 NMT2 NMU NNAT NNMT NOL6 NOL9 NOTCH1 NOTCH3 NOX4 NPAS3 NPR3 NPY NR4A1 NRBP2 NREP NRG1 NRGN NRIP3 NSD2 NT5C2 NT5DC2 NTM NTN1 NTN4 NTRK3 NUAK1 NUDT10 NUDT11 NUDT16L1 NUF2 NUS1 NUSAP1 NXN NXT2 OCRL ODAD2 ODC1 OLFML2A OSBPL10 OST4 OSTC OSTF1 OTOGL OXSR1 OXTR P3H4 P4HA1 P4HA2 PABPC4L PADI2 PAIP2B PAK3 PALLD PAPPA PAPSS1 PAPSS2 PAQR4 PAQR5 PARD6G PARVA PAWR PCBP4 PCDH1 PCDH10 PCDH19 PCDHA10 PCDHB10 PCDHB13 PCDHB16 PCDHB3 PCGF3 PCLAF PCOLCE PCSK7 PDE1C PDE3A PDE4D PDE5A PDGFA PDGFB PDGFC PDK1 PDLIM2 PDLIM7 PDZD4 PEA15 PEAK1 PEG10 PFN1 PGAP1 PGGHG PGGT1B PGM2 PGM3 PHETA2 PHGDH PHIP PHLDA2 PHLDB1 PHLDB2 PHLPP1 PI15 PICALM PID1 PIGN PIM1 PIMREG PITPNM3 PITX2 PKIA PKIG PKNOX2 PKP2 PKP4 PLA2G12A PLAT PLAU PLAUR PLCB1 PLCB3 PLCB4 PLCE1 PLCH1 PLCXD3 PLD2 PLEC PLEKHA1 PLEKHG2 PLEKHG5 PLIN3 PLK1 PLK2 PLK4 PLOD2 PLP1 PLP2 PLPPR3 PLS1 PLS3 PLSCR3 PLXNA3 PLXNA4 PM20D2 PMEPA1 PNP PODNL1 POFUT2 POLR1E POLR3D POP1 POPDC1 PORCN POSTN POTEE POU3F2 POU3F4 PPDPF PPIP5K1 PPIP5K2 PPME1 PPOX PPP1R12A PPP1R14A PPP1R16B PPP1R9A PPP2R3A PPP4R1 PRC1 PRDM1 PRDM15 PRICKLE1 PRIM2 PRKAB2 PRKCA PRKCI PRKDC PRMT2 PROSER3 PRPS1 PRR11 PRR5L PRRC1 PRSS12 PRSS23 PRSS35 PSAT1 PSME4 PSRC1 PTBP3 PTGFRN PTHLH PTMS PTPN13 PTPN14 PTPN21 PTPN3 PTPRD PTPRM PTS PTTG1 PVR PXDN PYCR1 PYCR3 PYGL QTMAN R3HDM4 RAB23 RAB30 RAB33B RAB34 RAB3B RAB40B RAB6B RAB7B RAC3 RACK1 RAD51 RAI14 RALGPS2 RAMP2 RANBP17 RAP1GDS1 RAPH1 RARRES2 RARS2 RASA1 RASGRF2 RASL10A RASL11B RASSF2 RASSF7 RB1 RBFOX2 RBM24 RBM3 RBMS2 RBP1 RBPJ RC3H2 RCAN1 RCAN2 RCAN3 RCBTB2 RCN2 RCN3 RECK REEP1 RELB RFC2 RFC3 RFLNA RFTN1 RGCC RGS10 RGS5 RHOA RHOB RHOBTB1 RHOC RHOD RHOJ RIMS1 RNASE4 RNASEH2A RNF128 RNF150 RNF19A RNF217 RNF41 RNGTT ROBO2 ROCK1 ROCK2 ROGDI RPE65 RPGRIP1L RPL10 RPL10A RPL12 RPL15 RPL23 RPL24 RPL27 RPL27A RPL3 RPL4 RPL5 RPL6 RPL7 RPL7A RPL8 RPL9 RPLP0 RPS13 RPS14 RPS15A RPS2 RPS23 RPS27A RPS3 RPS3A RPS4X RPS5 RPS6 RPS6KA5 RPS8 RPSA RPSA2 RRAS2 RRBP1 RRM2 RSU1 RTL8C RUSC2 S100A10 S100A11 S100A16 S100A2 S100A4 S100A6 S1PR3 SACK1D SACS SAMD15 SAMD4A SAMD5 SAPCD2 SAXO6 SCD5 SCGB2A2 SCN9A SCRG1 SCUBE2 SCYL2 SDC1 SDC2 SDK2 SEC16B SEC23A SEC24D SEC31A SELENOW SEMA3A SEMA3C SEMA3D SEMA7A SEPTIN11 SEPTIN5 SEPTIN7 SEPTIN8 SERPINB7 SERPINB8 SERPINE1 SERPINE2 SERPINH1 SERTAD1 SERTAD2 SERTAD4 SFRP4 SFXN2 SGMS1 SGMS2 SGO1 SGO2 SGPL1 SH3BGRL SH3BGRL2 SH3BGRL3 SH3PXD2A SHC4 SHCBP1 SHF SHOC2 SHROOM3 SIAH2 SIPA1L1 SIX2 SIX4 SKIL SLC12A2 SLC12A4 SLC16A2 SLC18A3 SLC1A4 SLC20A2 SLC25A15 SLC25A20 SLC25A3 SLC29A4 SLC35D1 SLC35F1 SLC39A6 SLC4A3 SLC4A7 SLC75A1 SLC7A1 SLC7A3 SLC7A5 SLC7A6 SLC9A7 SLC9D1 SLFN11 SLIT3 SLITRK1 SMAD7 SMAD9 SMARCA1 SMC4 SMC5 SMIM13 SMTN SMURF2 SMYD2 SNAI1 SNCAIP SNRNP48 SNTB1 SNTB2 SNX24 SNX7 SOCS3 SORBS2 SORCS2 SOST SOX8 SPAG5 SPARC SPARCL1 SPATS2 SPCS3 SPDL1 SPIN4 SPINT2 SPOCD1 SPON1 SPOPL SPP1 SPRED3 SPRYD7 SPTAN1 SPTBN2 SRA1 SRD5A1 SRF SRI SRM SRP9 SRSF12 SRSF3 SRSF7 SS18 SSR3 SSX2IP ST3GAL3 ST6GAL2 STAC STAMBP STK17A STK25 STK31 STK32B STK38 STK38L STMN2 STMN3 STMP1 STON1 STRA6 STX2 SUGCT SULF1 SUN2 SUSD6 SVIL SYBU SYDE2 SYNC SYNPO SYT12 SYTL2 SYTL5 TAF13 TAFA5 TAGLN TAGLN2 TANK TAPT1 TASP1 TBC1D1 TBC1D4 TBC1D8B TBC1D9 TBCB TCAF1 TCF19 TCF7L2 TCP11L1 TDG TEAD1 TEAD3 TEAD4 TEK TENM1 TENM2 TENM3 TENT5B TES TET3 TEX261 TFAP2B TGFB1I1 TGFB2 TGFBI TGFBR1 TH THBS2 THBS3 THOC5 THSD1 THSD4 THY1 TIA1 TIAM2 TIMP3 TJP1 TK1 TLCD2 TLL2 TLN1 TLN2 TMA16 TMA7 TMED2 TMED9 TMEFF2 TMEM106A TMEM106C TMEM117 TMEM131L TMEM167B TMEM168 TMEM170B TMEM178A TMEM200A TMEM237 TMEM263 TMEM39A TMEM47 TMEM65 TMEM92 TMEM98 TMOD3 TMPO TMSB10 TMSB15A TMTC2 TMTC3 TNC TNFAIP1 TNFRSF10D TNFRSF12A TNFRSF19 TNFSF4 TOP2A TOP6BL TOR1B TP53I11 TP53I3 TPBG TPD52L1 TPD52L2 TPM1 TPM2 TPM3 TPM4 TPMT TPPP3 TPST2 TPT1 TPTEP2-CSNK1E TPX2 TRA2B TRAF5 TRDMT1 TRHDE TRIM36 TRIM58 TRIP13 TRNAU1AP TRNP1 TRO TRPC1 TRPC6 TSHZ3 TSPAN12 TSPAN13 TSPAN15 TSPAN18 TSPAN2 TSPO TSPYL4 TTC3 TTC9 TTK TUBA1B TUBA1C TUBB TUBB3 TUBB6 TUFT1 TULP3 TVP23C TWF1 TWSG1 TXNDC5 UACA UAP1 UBE2C UBE2J1 UBE2Q2 UBE2S UBTD2 UBTF UCP2 UGDH UGGT1 UGGT2 UGP2 UGT8 UHRF1 ULBP2 ULK2 UNC119B UNC13B UNC5B UNC5C USO1 USP22 VAMP1 VASH1 VASP VAV2 VCAN VCL VEZT VGLL3 VIM VIPR1 VKORC1L1 VMP1 VPS36 VSNL1 VWA1 VXN WDR1 WDR41 WDR47 WEE1 WFDC1 WNK4 WNT2 WNT5B WNT7B WSB2 WWC2 WWC3 WWTR1 XBP1 XRCC2 YKT6 YWHAH YWHAZ ZBED4 ZBTB41 ZCCHC12 ZDHHC2 ZDHHC20 ZDHHC21 ZFHX4 ZFP36 ZFP42 ZNF185 ZNF275 ZNF281 ZNF300 ZNF367 ZNF423 ZNF469 ZNF491 ZNF660 ZNF699 ZNF704 ZNF711 ZNF713 ZNF732 ZNF85 ZNF850 ZNF93 ZSWIM6 ZWILCH ZWINT ZYX

Column: 41467_2025_62995_MOESM6_ESM.xlsx-Figure_3A-Only_in_Upregulated_by_Poly_I_C_332_genes
Genes (316): ABCG1 ABI1 ACTR2 ACVRL1 ADSL AFDN AFG1L AGAP5 AK3 AKT3 ALDH4A1 ALDH7A1 ANKRD49 APOBEC3B AQP3 ARHGAP42 ARID4B ARMCX6 ART3 ATAD1 ATP5F1C BEAN1 BECN1 BIRC5 BMAL1 BST1 BST2 BTF3 BTN3A2 C18orf54 C5orf22 C5orf46 C6orf15 CABP7 CARS1 CCDC146 CCDC159 CCNC CCT7 CD59 CDADC1 CDC42 CEP15 CFDP1 CHCHD1 CHMP3 CHTOP CLIP1 COA6 COG5 COX4I1 COX6B1 COX7B COX7C CPNE3 CRY1 CSAG3 CSTB CTDSPL2 CTHRC1 CTSO DARS1 DCTN6 DDX23 DEF8 DEK DHRS1 DNAAF3 DNAJA2 DNAJB11 DNAJC21 DYNLL1 DYNLT3 EBAG9 EGR3 EIF3E EIF3M ERGIC3 ERO1B ETFA EXOC3L1 FABP3 FANCM FBXL14 FBXL3 FBXO5 FDPS FOXL1 FOXO3 FUS GAR1 GGACT GGCT GGPS1 GLRX3 GOLM2 GPBAR1 GPR137B GPX7 GSTM3 H2AZ1 HDHD2 HEBP2 HIBCH HIGD1A HIKESHI HNRNPA1 HNRNPD HNRNPK HRCT1 HSBP1 HSH2D ICA1 ICAM4 IDH1 IFNGR1 IFT52 IL1RAPL1 IRAG1 IRF2BP2 ITM2B ITPA KCNS3 KLF3 KLHL5 KPNA4 LAG3 LAMP2 LAMTOR4 LAPTM4A LARP7 LDHA LIN52 LPIN1 LRRC7 LSM3 LTBP1 MAB21L2 MAGOHB MALSU1 MANBAL MAPRE2 MCMBP MEAK7 MED14 MED17 MED21 METAP1 MGLL MGST3 MICU2 MIOS MITD1 MMD MORN2 MOSPD3 MRPL13 MRPL20 MRPL33 MRPL51 MRPL52 MRPS5 MT1M MTFR2 MYL6B NACA NAP1L1 NBDY NDUFA1 NDUFA3 NDUFAB1 NDUFAF2 NDUFB1 NDUFB4 NDUFS5 NFE2L2 NFU1 NIPAL1 NMRK1 NPTN NQO2 NRBF2 NUCB2 NUDCD2 OSTC OSTF1 PAWR PCBD1 PCF11 PCMT1 PDCL3 PET100 PFKFB4 PINX1 PLK4 PLXNA4 POMZP3 POP4 PPIH PPP2CB PRKCZ PRSS35 PSMA1 PTGES3 PTTG1 PUS3 PYURF RAB18 RALY RASD1 RCN1 RCN2 RCOR1 RFC1 RGL1 RHOT1 RLF RNF13 RNGTT RPL22 RPL22L1 RPL36 RPL36A RPP38 RPS25 RPS29 RPSA2 RSF1 RSRC1 RTCA RTF2 RTL1 RUMY2 S100A14 S100A2 SCN1B SELENOK SEPTIN7 SERPINE2 SF3B5 SF3B6 SHOC2 SKP1 SLC16A9 SLC1A3 SLC25A24 SLC27A6 SLC35F5 SLC9D1 SMAD2 SMARCD1 SMTNL1 SNRPC SNRPE SNTB1 SNTB2 SPATA17 SRP14 STEEP1 STK26 STRAP STT3B STXBP3 SUGT1 SUMO1 SUN1 SUSD4 SYPL1 TBCA TBX1 TCF20 TCF21 THOC3 THOC7 TIMELESS TMBIM4 TMCO1 TMED2 TMED7 TMEM123 TMEM128 TMEM183A TMEM255B TMEM258 TMEM74 TMEM97 TNFSF15 TRA2B TRAM1 TSG101 TWF1 TXNDC12 UBE2B UBE2E1 UCHL1 UQCC2 UQCR11 UQCRH UROS VAMP3 VPS28 VPS72 VTA1 VTI1B WDR70 WTAP XPA XRCC6 YWHAZ ZDHHC17 ZDHHC20 ZNF169 ZNF200 ZNF276 ZNF350 ZNF761

Column: 41467_2025_62995_MOESM6_ESM.xlsx-Figure_3A-Only_in_Downregulated_after_recovery_248_genes
Genes (229): ABHD17A ABRAXAS2 ADAM15 AGER AGPAT4 AHCY AIF1L ANKRD52 AOPEP AP2B1 ARHGDIA ARHGEF11 ARK2C ARL8A ARMC10 ATP11C ATP13A2 ATP6V1B2 AXIN1 BCKDK BCOR BPHL BRD9 C1QL1 C1orf159 CBL CCDC124 CD81 CDK20 CELSR1 CENPV CHD1L CHODL CLDN6 CLEC18B CLIP2 CLMN CMTM3 CNPPD1 CNTNAP1 COQ4 CPNE5 CRTAC1 CSF2 CTPS2 CTTN CTXN1 CYP11A1 DAP DENND1A DGKQ DIP2C DLX1 DNAAF9 DPM2 DPYSL4 DUSP10 DUSP8 EEF2 EFHD2 ELOF1 EPHA2 EPPK1 EPS8L2 ERBB2 EVL EXOC6B FBXW5 FGD6 FLNB FNBP1 FPGS FSD1 GABBR1 GALNT2 GDPD5 GGCX GLDC GNA11 GPC4 GSDMB GYG2 HAUS1 HMSD HSPBP1 IFNL1 IL17RC ITGAE ITGB5 ITGB6 JMJD7-PLA2G4B KAT2A KCNIP1 KCTD11 KCTD14 KLC1 KSR1 L3HYPDH LARGE1 LGR6 LIPT1 LLGL1 LMF2 LPL LRATD1 LRRFIP1 LRRN2 LSR LTB LTBP2 MAP1LC3C MAP2K2 MAPK8IP2 MCM5 MEGF6 MEOX1 METTL1 MGRN1 MICALL2 MIF MND1 MNMIP1 MRAP2 MRPS15 MVD MYBL2 MYL1 MZT2A NAPRT NENF NFKBIB NKAIN3 NPC1 NPIPB3 NPIPB4 NPIPB5 NRBP2 NUP107 OTUD5 OTUD7B PAQR4 PARD3B PARL PGAP6 PHC3 PIK3CD PIN1 PLAGL2 PLEKHA2 PLK3 PLSCR3 PLXNC1 PODNL1 POGZ POLR2G POPDC2 PPM1M PPP1R11 PPP1R12C PPP2R1A PRRC2C PRXL2B PSMG4 PWWP2B PYCR1 RAB40B RASGRF2 RGS14 RGS19 RNPEPL1 RRAS RTL8C RTN2 SACS SAV1 SCAMP3 SCO2 SFRP5 SH3GLB2 SIGIRR SIN3B SLC25A37 SLC35A4 SLC52A2 SLC9B2 SLIT3 SNRNP25 SNX15 SPTAN1 ST8SIA6 SYNPO TAC3 TAFA3 TAFA5 TCTN2 TECTA TEKTIP1 TEX261 TLE5 TLN1 TNF TOB2 TOP6BL TP53I11 TRAF3 TRAPPC5 TSHZ3 TSPAN15 TTYH1 TUBA1C TUBA8 TUBB4B TYSND1 UBA1 UGGT2 UPP1 USE1 VDAC2 VPS26C VWA1 WASF1 WDR55 WSB1 YDJC ZC3HC1 ZDHHC9 ZNF575 ZNF592 ZNF777
